Paper: PMC10097983
Source: Rummagene, which extracts columns of genes from supplementary tables. Genes are given as human symbols even where the study used another organism, and not in the table's order.

Column: Table_1.xls-Table_S5-Unnamed_11
Caption: guidelines, and we adopted several methods to follow the three fundamental assumptions of MR (**Table S1**)  Click here for additional data file
Genes (99): AAK1, ABCG2, ARID1A, ARL6IP5, ATXN2, B4GALT1, BCAS3, BICC1, BMPR2, BRAP, CASP9, CCDC63, CLDN14, CLNK, CMIP, CPS1, CPT1C, CUBN, DACH1, DCDC1, DDX1, EEIG1, ERBB4, ESRP1, FAM53B, FBRSL1, FBXO22, FGF5, FTO, GCKR, GNAS, HAO2, HMGB1, HNF4A, HNF4G, HOXD8, HSP90AA1, IGF1R, IGF2, INHBC, INSR, JAG1, KAT5, KDF1, KLC1, LRP2, MBD5, MC4R, MECOM, MLXIPL, NBPF20, NCOA7, NECTIN2, NFAT5, NIPAL1, NOS3, NRG4, NSD1, PACS1, PDE1A, PDE4C, PDZK1, PNPLA3, PPHLN1, PPM1K, PRKAG2, R3HDM2, RAB24, RAI14, RERG, RREB1, SFMBT1, SHLD2, SKI, SLC16A9, SLC17A1, SLC22A11, SLC22A12, SLC22A7, SLC2A9, SLC47A1, SLC7A9, STC1, TCF7L2, TECPR1, THBS1, TMEM14C, TMEM171, TMEM18, TP53INP2, TRIM46, UMOD, UNCX, USP2, USP38, VEGFA, VRK3, ZNF148, ZNF827
